Paper: PMC9536645 (part 14 of 15)
Gene lists read by software from the paper's tables and supplementary files (Rummagene). Names were converted to human gene symbols, whatever the organism studied; row order is not kept.

Column: ppat.1010867.s011.xlsx-S1_File_sheet_V-HUGO_ID
Genes (1818): A2M, ABCC2, ABCF1, ABLIM1, ABR, ABT1, ABTB1, ACAD8, ACADVL, ACAT2, ACOD1, ACP2, ACSF2, ACSL1, ACSS1, ACTB, ACTL6A, ACTR1B, ACTR5, ACVR1, ADA2, ADAM15, ADAMTS2, ADAMTS9, ADCY6, ADGRE1, ADGRG3, ADNP2, ADORA2A, ADRA2A, AEBP2, AFDN, AFF4, AFG3L2, AFMID, AGAP3, AGO1, AHNAK, AIM2, AJUBA, AKAP1, AKAP11, AKAP13, AKAP17A, AKR1B10, ALAS1, ALDH3A1, ALOX5AP, ALPK1, ALPL, AMBRA1, AMFR, AMOTL1, ANGEL1, ANGPTL2, ANKDD1A, ANKRD10, ANKRD11, ANKRD22, ANKRD29, ANKRD54, ANKZF1, ANP32A, ANXA2R, ANXA3, ANXA6, AP1S2, AP4M1, APBB1IP, APBB3, APC, APOBEC3A, APOL6, AQP1, AQP9, ARAP3, ARC, ARFRP1, ARG2, ARHGAP10, ARHGAP29, ARHGAP32, ARHGAP4, ARHGAP42, ARHGAP44, ARHGAP9, ARHGDIB, ARHGEF1, ARHGEF10L, ARHGEF15, ARHGEF25, ARHGEF5, ARHGEF7, ARL13B, ARL5B, ARL6IP4, ARLN, ARMC5, ARMC6, ARMCX4, ARPC1B, ARRB1, ARRB2, ARRDC2, ARSL, ASAP2, ASB1, ASB6, ASB8, ASL, ASMTL, ASXL1, ATAD3A, ATAD3B, ATF4, ATF6B, ATG101, ATG16L1, ATG4B, ATG9A, ATOSB, ATP10A, ATP1A1, ATP5MF, ATP5MK, ATP6V0A1, ATP6V0A2, ATP6V0C, ATP7B, ATP8B2, ATRX, ATXN7L3, AXIN2, B3GALNT2, B4GALT2, B4GALT3, BAALC, BAG3, BAIAP2, BAIAP2L1, BANP, BAP1, BASP1, BBS4, BCAT2, BCL2A1, BCL2L1, BCL2L14, BCL3, BCOR, BCR, BEND7, BEST1, BHLHE40, BIN1, BIN2, BLCAP, BLOC1S1, BPI, BRD3, BRD9, BSDC1, BTN2A2, BTN3A2, BUD13, BUD23, C14orf132, C19orf25, C1D, C1QB, C1QC, C1orf216, C2CD2, C3AR1, C5AR1, C6, C8orf33, C8orf58, CA1, CA12, CAB39L, CACNA1A, CACNA1C, CACNA1E, CALHM2, CALHM6, CALML4, CALR, CAMK1, CAMP, CAMTA2, CANT1, CAPRIN2, CAPZA1, CARD16, CASP4, CASP5, CASP7, CBFA2T2, CBX4, CBX7, CBY1, CC2D1B, CCAR1, CCAR2, CCDC124, CCDC137, CCDC22, CCDC38, CCDC57, CCDC60, CCDC71L, CCDC85C, CCDC86, CCDC88C, CCDC9, CCL11, CCL18, CCL19, CCL2, CCL3, CCL4, CCL7, CCL8, CCM2, CCN5, CCR1, CCZ1B, CD320, CD37, CD38, CD48, CD53, CD55, CD68, CD69, CD74, CD82, CD8A, CDA, CDC14A, CDC34, CDC37, CDH2, CDHR5, CDK10, CDK11B, CDK4, CDKN2AIP, CEACAM1, CEACAM3, CEACAM6, CENATAC, CENPC, CENPT, CEP250, CEP68, CEP85L, CERS5, CERS6, CETN1, CFAP20, CFAP276, CFAP300, CFAP36, CFAP410, CFB, CFL1, CFLAR, CGRRF1, CHD4, CHFR, CHI3L1, CHI3L2, CHIT1, CHL1, CHLSN, CHMP1A, CHMP6, CHRAC1, CIRBP, CIRSR, CISD2, CKLF, CKS1B, CLC, CLCN6, CLCN7, CLDN2, CLDN5, CLEC12A, CLEC12B, CLEC1A, CLEC3B, CLEC4A, CLEC4D, CLEC4E, CLEC7A, CLIC3, CLIP4, CLN3, CLPP, CMC2, CNST, CNTROB, COG1, COG4, COG7, COL12A1, COL16A1, COL4A1, COL9A2, COLGALT1, COXFA4L3, CPA5, CPAMD8, CPLX2, CPSF7, CR1, CRAMP1, CREB3L2, CREBZF, CRELD2, CRIP1, CRISP3, CRY2, CRYAB, CSF2RB, CSF3R, CSNK1D, CSPG4, CSRNP1, CST7, CSTA, CSTB, CTCF, CTDP1, CTDSP2, CTDSPL2, CTF1, CTPS1, CTR9, CTSC, CTSE, CTSS, CUL9, CWC22, CWF19L2, CXCL10, CXCL16, CXCL17, CYB561A3, CYB5D1, CYBB, CYP19A1, CYP1A1, CYP3A5, CYP4F3, CYP51A1, CYP7B1, CYRIA, CYSTM1, CYTIP, DAAM1, DAAM2, DAB2IP, DACT1, DAPP1, DAZAP2, DBNDD1, DCAF1, DCAF13, DCAF15, DCAF16, DCAF5, DCHS1, DCPS, DCUN1D2, DCUN1D3, DDB1, DDB2, DDHD2, DDX23, DDX47, DDX5, DDX55, DDX56, DDX60, DDX60L, DEAF1, DENND2A, DENND3, DENND4C, DENND6A, DEXI, DGKE, DGUOK, DHDDS, DHPS, DHRS9, DHX29, DHX32, DHX9, DIDO1, DIPK2A, DIPK2B, DISP1, DKK3, DLG4, DLL1, DMBT1, DNAAF1, DNAAF3, DNAAF9, DNAJB4, DNAJC11, DNAJC17, DNAJC18, DNAJC7, DNMT1, DOCK1, DOCK6, DOCK9, DOK2, DOK3, DOK4, DPH1, DPH7, DPP7, DSTYK, DTX2, DTX3, DTX4, DUSP1, DUSP10, DUSP7, DVL1, DYNLRB1, DYNLT1, DYRK2, DYRK3, E4F1, ECSIT, EDC3, EDC4, EDNRA, EED, EEF1A1, EEF2, EFHC1, EGR1, EGR2, EHD4, EHMT1, EIF1B, EIF2AK2, EIF2AK4, EIF2B4, EIF2B5, EIF3A, EIF3B, EIF3D, EIF3G, EIF4E2, EIF4G1, EIPR1, ELAC2, ELK3, ELP2, EMB, EMC9, EMP1, EMP2, ENC1, ENDOD1, ENG, ENGASE, ENKD1, ENOSF1, ENTPD6, ENTR1, EOLA2, EP400, EPAS1, EPC1, EPHA4, EPHB4, EPOP, EPSTI1, ESF1, EVI2B, EVI5, EXOC2, EXOSC7, EXOSC8, EZR, F2RL3, F5, F8A1, FAAP100, FAHD2A, FAM131A, FAM135A, FAM13A, FAM13B, FAM168B, FAM174B, FAM174C, FAM199X, FAM20B, FAM20C, FAM219B, FAM32A, FAM53B, FAM8A1, FAR2, FARSA, FASTK, FASTKD2, FASTKD4, FAXDC2, FBH1, FBXO31, FBXW5, FCAR, FCER1G, FCGR1A, FCGR2A, FCGR2C, FCGR3A, FCGR3B, FCN1, FCRLA, FDCSP, FEM1C, FES, FFAR2, FGF1, FGFR1, FGL2, FGR, FHIP1B, FHIP2B, FHL3, FIBP, FKBP1A, FLAD1, FLNC, FLOT1, FLYWCH1, FLYWCH2, FOS, FOXJ2, FOXK2, FPR1, FPR2, FRA10AC1, FREM2, FTH1, FUT1, FYB1, FZD4, G6PD, GAB4, GABARAP, GABRE, GADD45A, GADD45B, GADD45G, GAK, GALNT15, GALNT18, GALT, GAPT, GAPVD1, GARRE1, GAS6, GATA2, GATD1, GBA2, GBP1, GBP3, GBP4, GBP5, GCA, GCFC2, GCH1, GCHFR, GCNT3, GDE1, GDPD5, GET4, GFER, GGA1, GGA3, GIMAP4, GIMAP6, GIMAP7, GINS4, GJC1, GK, GKN2, GLDN, GLRX, GLT8D1, GMDS, GMFG, GMPPA, GMPR, GNA12, GNB5, GNG11, GNG2, GNG5, GNL3, GNLY, GOLGA3, GOLGA8A, GPATCH2, GPATCH3, GPD1L, GPM6B, GPN2, GPN3, GPR141, GPR146, GPR65, GPR84, GPRC5B, GPSM3, GPX2, GRAP, GRPEL2, GSK3A, GSS, GTF2B, GTPBP2, GTSF1, GUCD1, GUK1, H2AC20, H2AJ, H2BC21, H2BC5, HABP4, HACL2, HAMP, HARS2, HBA1, HBA2, HBP1, HCAR1, HCAR2, HCFC1R1, HCK, HCLS1, HCST, HDAC3, HDHD5, HECTD1, HECTD4, HELZ2, HERC2, HERC5, HERC6, HESX1, HEXA, HFE, HIF3A, HINFP, HIRA, HIRIP3, HLA-A, HLA-B, HLA-C, HLA-DRB5, HLA-F, HMCES, HMGCL, HMGN3, HMGXB3, HMOX1, HNRNPC, HOOK2, HP, HPGDS, HPS4, HS1BP3, HS3ST3A1, HSDL1, HSH2D, HSPA12B, HSPA2, HSPA8, HSPB6, HTATSF1, ICAM2, ICAM4, ID2, ID3, IDH2, IDO1, IER2, IFFO1, IFI30, IFI44, IFI44L, IFI6, IFIH1, IFIT1, IFIT2, IFIT3, IFIT5, IFITM1, IFITM2, IFITM3, IFNA6, IFT43, IGSF6, IKBKG, IL15, IL17C, IL18RAP, IL1A, IL1RN, IL27, IL27RA, IL2RG, ILK, ILKAP, IMP4, INAFM1, ING2, ING5, INKA2, INMT, INPP5A, INPP5B, INPP5K, INTS1, INTS10, INTS11, INTS15, INTS6L, IPPK, IQGAP1, IRAK3, IRF2, IRF7, IRF9, ISG15, ISG20L2, ISY1, ISYNA1, ITGA10, ITGB3, ITM2A, ITPA, ITPKB, ITPR1, ITPRIP, ITSN1, JADE1, JAG1, JAK3, JAM3, JCAD, JCHAIN, JUN, JUNB, JUND, KANK2, KANK3, KAT5, KATNB1, KATNIP, KAZN, KCNAB2, KCNE1, KCNH7, KCNJ2, KCNJ8, KCNK3, KCNK5, KCTD10, KCTD11, KCTD15, KCTD2, KCTD20, KCTD3, KDM1A, KDM4C, KHDRBS3, KIAA0513, KIAA0930, KIAA1671, KIF3B, KLHDC3, KLHDC4, KLHL24, KLHL3, KLHL33, KLHL42, KLK10, KMT5A, KRI1, KRT81, LAGE3, LAMA2, LAMP3, LARGE1, LAS1L, LAT, LBH, LCE1C, LCN10, LCN2, LCN6, LCP1, LCP2, LDB1, LDLRAD4, LDLRAP1, LENG1, LETM1, LGALS9, LILRA1, LILRA5, LILRA6, LILRB2, LILRB3, LIN37, LITAF, LMAN2L, LMBR1L, LMNA, LMNB1, LMO2, LONP1, LPAR6, LPCAT4, LRFN1, LRIG1, LRR1, LRRC1, LRRC32, LRRC47, LRRC57, LRRK2, LRSAM1, LSM4, LSM7, LST1, LTBP3, LTF, LTO1, LUC7L3, LUZP1, LY6E, LY6G5C, LY86, LY96, LYN, LYRM1, LZTR1, MADD, MAF1, MAFG, MAFK, MAML1, MAP2K6, MAP2K7, MAP3K13, MAP3K6, MAP3K7CL, MAP4, MAP4K5, MAPKAPK5, MAPKBP1, MARCKS, MAST2, MAST3, MAT2A, MATCAP1, MBD2, MBIP, MBTD1, MCAM, MCCC2, MCF2L, MCM7, MCTP2, MCTS1, MDC1, ME3, MECP2, MEDAG, MEIS1, METTL14, METTL22, METTL23, METTL3, MFAP1, MFGE8, MFHAS1, MFNG, MFSD11, MGAM, MGLL, MGRN1, MICAL1, MICAL3, MICALL2, MIER1, MIF4GD, MIGA2, MILR1, MLH1, MLH3, MLLT10, MLXIP, MMAB, MMP1, MMP24, MMP25, MMP8, MNAT1, MNDA, MOAP1, MOB3C, MON2, MORC2, MPHOSPH10, MPHOSPH8, MPLKIP, MPRIP, MPST, MPV17, MRM3, MROH8, MRPL11, MRPL37, MRPL4, MRPL55, MRS2, MRTFA, MS4A7, MSANTD4, MSC, MSMO1, MTCH1, MTHFR, MTIF3, MTLN, MTURN, MTX1, MUL1, MX1, MX2, MXD1, MXI1, MXRA7, MYC, MYCBP2, MYCT1, MYO1D, MYO1G, MYO9B, MYOM2, MYZAP, MZT2B, NAA35, NAA38, NAB2, NADSYN1, NAMPT, NAP1L4, NAPA, NASP, NAT9, NBN, NCALD, NCAPH2, NCF4, NCKIPSD, NCSTN, NDNF, NDRG1, NDRG2, NDST1, NDUFA11, NDUFAF5, NDUFS2, NDUFS6, NEBL, NEIL2, NELFA, NELFB, NELFE, NEMP2, NES, NF2, NFATC2, NFATC3, NFATC4, NFKBID, NFKBIL1, NFRKB, NFX1, NIBAN2, NIPAL3, NLE1, NLRP1, NME1, NME3, NMI, NMRAL1, NOAZFP, NOD1, NOL8, NOP10, NOP16, NOP53, NOTCH2, NOTCH4, NPR2, NPRL2, NR1D2, NR2C2, NR4A1, NSD2, NSUN4, NT5C3A, NT5DC2, NTNG2, NUDCD3, NUMA1, NUP188, NUPR1, OAF, OAS1, OAS2, OAS3, OASL, OAZ2, ODAD1, OLIG1, OLR1, ORAI1, ORAI2, ORC2, OSBPL10, OSBPL5, OSGEP, OTUD3, OTUD7B, OTULINL, OTX1, OXCT1, OXR1, P2RY13, P2RY14, P3H1, PACSIN3, PADI2, PAGR1, PAIP1, PAK1, PALD1, PALM, PAMR1, PAN2, PANK4, PARP2, PARP3, PARP9, PATL1, PAWR, PCBP4, PCDH12, PCGF3, PCGF5, PCID2, PCNX3, PCNX4, PDCD11, PDE2A, PDE4B, PDE4DIP, PDE8B, PDE9A, PDGFRL, PDK4, PDLIM2, PDRG1, PDXK, PELI1, PER1, PER3, PEX26, PEX5, PFKL, PFN1, PGF, PGLYRP1, PHC2, PHETA2, PHF11, PHF13, PHLDA3, PHLDB1, PHLPP1, PHLPP2, PHRF1, PI4K2B, PIAS2, PIAS3, PIEZO1, PIGR, PIH1D1, PIK3AP1, PIK3IP1, PIK3R4, PILRA, PILRB, PIM2, PIN4, PIP4P1, PISD, PITPNB, PJA1, PKIA, PKLR, PKN1, PLA2G15, PLAAT2, PLAC8, PLAGL1, PLBD1, PLCD1, PLCE1, PLCG1, PLEK, PLEKHG3, PLEKHJ1, PLEKHM1, PLEKHM2, PLEKHO1, PLK2, PLLP, PLP2, PLPP3, PLXNA2, PLXNB1, PML, PMM2, PNPT1, PODXL, POFUT2, POLE, POLR1E, POLR2G, POLR2K, POLR3C, POM121C, POMT2, POPDC3, POU2AF1, POU6F1, PPARA, PPFIBP2, PPIG, PPM1F, PPM1M, PPP1R13B, PPP1R14B, PPP1R16B, PPP1R3C, PPP2R5B, PPP2R5D, PPP3R1, PPP6R2, PPTC7, PRDM15, PRELID1, PRG2, PRICKLE2, PRKAB1, PRKAG2, PRKCZ, PRKX, PRMT1, PRMT9, PRPF39, PRR14L, PRR3, PRRG1, PRSS16, PSEN1, PSENEN, PSMA4, PSMB1, PSMC1, PSMC3, PSMD2, PSMD4, PSME3, PSTPIP2, PTBP2, PTCD3, PTDSS2, PTGIS, PTK2B, PTK7, PTMS, PTPA, PTPN13, PTRH1, PUF60, PUS1, PWP2, PWWP2A, PXDN, PXN, PYCR2, PYGO2, QSOX1, R3HCC1, R3HDM4, RAB11B, RAB11FIP3, RAB15, RAB34, RAB4A, RAB8A, RAB8B, RABGAP1L, RABGGTA, RABL6, RAC2, RACK1, RAI2, RALBP1, RALGDS, RANBP10, RANBP3, RAPGEF1, RAPGEF3, RASA3, RASD2, RASIP1, RASL11A, RASL12, RASSF1, RBFA, RBM10, RBM19, RBM33, RBM5, RBM6, RBP4, RCAN1, RCC2, RCN2, RCOR1, RECK, RENBP, REPS2, REST, REV3L, RFC1, RFLNB, RFT1, RFX1, RFXANK, RGL4, RGS12, RGS18, RGS4, RHBDD2, RHBDF1, RHOC, RHOH, RIC8B, RIGI, RIOK2, RIPOR2, RMDN1, RMND5B, RNASE2, RNASE3, RND1, RND3, RNF113A, RNF123, RNF144A, RNF167, RNF168, RNF185, RNF19B, RNF216, RNF31, RNF40, RNMT, ROBO3, ROBO4, RP2, RPAP2, RPH3A, RPIA, RPL10, RPL13, RPL18, RPL3, RPL36AL, RPL41, RPL7A, RPL7L1, RPL8, RPLP0, RPRD1A, RPS19BP1, RPS28, RPS3, RPS3A, RPS5, RPS6KA2, RPS6KB2, RPSA, RRAD, RRP7A, RSAD1, RSAD2, RSF1, RTKN2, RTL10, RTL5, RTN3, RTP4, RUFY3, RXRB, S100A11, S100A12, S100A13, S100A8, S100A9, S100P, S100PBP, S1PR2, SAA1, SAFB, SAMD9, SAMD9L, SAMSN1, SBNO1, SCAMP4, SCP2D1, SDHAF1, SEC23IP, SEC31B, SELENBP1, SELL, SEMA3B, SEMA3F, SEMA6B, SEMA6D, SENP3, SEPHS1, SERF2, SERGEF, SERPINA1, SERPINB6, SERPINB9, SERTAD1, SERTAD3, SESN2, SEZ6L2, SF3A2, SF3B4, SF3B5, SFN, SFRP4, SFT2D1, SFTPA1, SFTPA2, SFTPC, SGCA, SGK1, SGMS1, SGSH, SGSM2, SGSM3, SGTA, SH3BGRL3, SH3BP5, SH3PXD2B, SH3RF1, SH3TC1, SHC2, SHFL, SIAH2, SIDT2, SIGLEC14, SIGLEC5, SIGLEC7, SIN3B, SIRAL1, SIRAL2, SIRPB1, SIRT1, SIVA1, SKIC2, SLAMF7, SLC15A3, SLC22A23, SLC25A23, SLC25A29, SLC25A3, SLC25A36, SLC25A4, SLC25A44, SLC26A6, SLC26A8, SLC30A4, SLC35A3, SLC35B2, SLC35F2, SLC35G2, SLC38A5, SLC39A3, SLC39A8, SLC41A3, SLC43A1, SLC4A1AP, SLC5A7, SLC66A2, SLC6A4, SLC6A8, SLC9A1, SLC9A8, SLC9B2, SLF2, SLK, SLPI, SLX9, SMAD1, SMAD7, SMAP2, SMARCB1, SMC3, SMG5, SMG6, SMIM3, SMPD4, SMTN, SNAI1, SNAPC2, SNED1, SNRNP35, SNX11, SNX21, SNX25, SOCS7, SON, SOS1, SOWAHC, SP110, SP140, SP140L, SPAG6, SPARCL1, SPATA16, SPECC1, SPG7, SPHK1, SPI1, SPOUT1, SPRED1, SPRR2E, SPRYD3, SPRYD7, SPSB3, SPTLC2, SRBD1, SRCAP, SREK1, SRGN, SRL, SRSF10, SSBP4, SSH1, SSH2, SSNA1, ST3GAL3, ST6GAL2, ST6GALNAC2, ST6GALNAC4, STAP1, STAP2, STARD10, STARD3, STARD5, STARD9, STAT1, STAT2, STAT4, STC1, STK16, STK24, STK40, STN1, STON2, STRIP1, STRN4, STUB1, STX11, STXBP6, SULT1A1, SULT1B1, SUPT6H, SURF1, SURF6, SVIP, SYAP1, SYN1, SYNE1, SYT11, TACC1, TAF1, TANC1, TAOK3, TARBP2, TARP, TARS3, TASL, TBC1D16, TBC1D17, TBC1D2, TBC1D2B, TBC1D9, TBCD, TBCEL, TBP, TBX2, TBX4, TCERG1, TCF21, TCF25, TCF7L1, TCN1, TDRD7, TEAD3, TECPR1, TEF, TET2, TEX264, TFEC, TFIP11, TGFBR1, TGFBR2, THAP2, THAP5, THAP7, THBS3, THEM4, THOC6, THRB, TIMM10B, TIMM23, TIMM44, TIMP3, TJAP1, TLCD5, TLE4, TLR1, TLR7, TMBIM1, TMEM125, TMEM141, TMEM154, TMEM160, TMEM176B, TMEM208, TMEM243, TMEM255B, TMEM39B, TMEM50A, TMEM51, TMEM71, TMEM88, TMOD1, TMPRSS2, TMT1B, TNF, TNFAIP6, TNFRSF14, TNFRSF25, TNFSF10, TNFSF13B, TNFSF14, TNFSF8, TNIK, TNIP2, TNIP3, TNNC1, TNS1, TNXB, TOE1, TOM1L2, TOMM34, TOP2A, TOP3A, TOR1B, TPCN1, TPD52L2, TPM4, TPP1, TPSAB1, TPSB2, TPST1, TRABD, TRAF2, TRAF5, TRAK1, TRAK2, TREM1, TREML4, TRIM11, TRIM21, TRIM22, TRIM38, TRIM5, TRIP10, TRIP11, TRIR, TRIT1, TRMT11, TRMT44, TRMT61A, TRMU, TRNAU1AP, TRPA1, TRPC6, TRRAP, TRUB2, TSC1, TSEN54, TSFM, TSPAN18, TSR1, TSSC4, TTC14, TTC33, TTC7A, TTF1, TTL, TUBA1A, TUBA1C, TUBA4A, TUBGCP2, TUBGCP3, TUBGCP6, TUT4, TWF2, TXNDC11, TYROBP, TYW2, UBC, UBE2G2, UBE2J2, UBE2L6, UBE2O, UBIAD1, UBL4A, UBXN1, UCK1, UCP2, UGGT2, ULK3, UNC13B, UNC45A, UNC5B, UPK3B, UQCC1, UQCC2, UQCRC1, URB1, URGCP, UROD, USB1, USP15, USP19, USP20, USP30, USP31, USP36, USP40, USP48, USP9Y, UTP6, VAPB, VASP, VCPKMT, VHL, VKORC1L1, VOPP1, VPS11, VPS13D, VPS16, VPS18, VPS39, VPS54, VPS8, VSIG10, VSIG10L, VSIG2, VSTM4, VWA7, VWF, WAS, WDR13, WDR37, WDR5, WDR74, WDR75, WDR91, WHR1, WIPF1, WIPI1, WNT7B, WRAP73, XAB2, XAF1, XPC, XRCC6, XRN1, XYLT1, YIPF1, YJU2B, YPEL3, YWHAE, YWHAZ, ZBP1, ZBTB10, ZBTB24, ZBTB34, ZBTB44, ZBTB46, ZBTB47, ZBTB5, ZC3H11A, ZC3H6, ZC3H7A, ZC3HAV1, ZC3HC1, ZCCHC14, ZCCHC24, ZCCHC7, ZCCHC9, ZDHHC14, ZDHHC19, ZDHHC7, ZFAND2B, ZFTRAF1, ZFYVE19, ZFYVE27, ZGPAT, ZHX3, ZKSCAN5, ZMYM2, ZMYM6, ZMYND19, ZMYND8, ZNF10, ZNF133, ZNF155, ZNF160, ZNF197, ZNF25, ZNF263, ZNF264, ZNF282, ZNF3, ZNF318, ZNF333, ZNF337, ZNF343, ZNF385A, ZNF394, ZNF395, ZNF407, ZNF419, ZNF440, ZNF451, ZNF497, ZNF513, ZNF583, ZNF585B, ZNF589, ZNF593, ZNF622, ZNF687, ZNF700, ZNF76, ZNF761, ZNF766, ZNF805, ZNF814, ZNF83, ZNF841, ZNF862, ZNRD2, ZRSR2, ZSCAN18, ZSCAN29, ZSWIM7, ZSWIM8, ZZEF1

Column: ppat.1010867.s011.xlsx-S1_File_sheet_W-HUGO_ID
Genes (1603): A2M, ABCC2, ABCF1, ABLIM1, ABR, ABT1, ABTB1, ACAD8, ACADVL, ACAT2, ACP2, ACSF2, ACSL1, ACSS1, ACTB, ACTL6A, ACTR1B, ACTR5, ACVR1, ADAM15, ADAMTS2, ADAMTS9, ADCY6, ADNP2, ADORA2A, ADRA2A, AEBP2, AFF4, AFG3L2, AFMID, AGAP3, AGO1, AHNAK, AIM2, AJUBA, AKAP1, AKAP11, AKAP13, AKR1B10, ALAS1, ALDH3A1, ALOX5AP, ALPK1, ALPL, AMBRA1, AMFR, AMOTL1, ANGEL1, ANGPTL2, ANKDD1A, ANKRD10, ANKRD11, ANKRD22, ANKRD29, ANKRD54, ANKZF1, ANP32A, ANXA3, ANXA6, AP1S2, AP4M1, APBB1IP, APBB3, APC, APOL6, AQP1, AQP9, ARAP3, ARC, ARFRP1, ARG2, ARHGAP10, ARHGAP29, ARHGAP32, ARHGAP4, ARHGAP44, ARHGAP9, ARHGDIB, ARHGEF1, ARHGEF10L, ARHGEF15, ARHGEF25, ARHGEF5, ARHGEF7, ARL13B, ARL5B, ARL6IP4, ARMC5, ARMC6, ARMCX4, ARPC1B, ARRB1, ARRB2, ARRDC2, ASAP2, ASB1, ASB6, ASB8, ASL, ASXL1, ATAD3A, ATF4, ATF6B, ATG16L1, ATG4B, ATG9A, ATOSB, ATP10A, ATP1A1, ATP6V0A1, ATP6V0A2, ATP6V0C, ATP7B, ATP8B2, ATRX, ATXN7L3, AXIN2, B3GALNT2, B4GALT2, B4GALT3, BAALC, BAG3, BAIAP2, BAIAP2L1, BANP, BAP1, BASP1, BBS4, BCAT2, BCL2A1, BCL2L1, BCL2L14, BCL3, BCOR, BCR, BEND7, BEST1, BHLHE40, BIN1, BIN2, BLCAP, BPI, BRD3, BRD9, BSDC1, BTN2A2, BUD13, C1D, C1QB, C1QC, C2CD2, C3AR1, C5AR1, C6, CA1, CA12, CAB39L, CACNA1A, CACNA1C, CACNA1E, CALHM2, CALML4, CALR, CAMK1, CAMP, CAMTA2, CANT1, CAPRIN2, CAPZA1, CASP7, CBFA2T2, CBX4, CBX7, CBY1, CC2D1B, CCAR1, CCDC124, CCDC137, CCDC22, CCDC38, CCDC57, CCDC60, CCDC71L, CCDC85C, CCDC86, CCDC88C, CCDC9, CCL11, CCL18, CCL19, CCL2, CCL3, CCL4, CCL7, CCL8, CCM2, CCR1, CCZ1B, CD320, CD37, CD38, CD48, CD53, CD55, CD69, CD74, CD82, CD8A, CDA, CDC14A, CDC34, CDC37, CDH2, CDHR5, CDK10, CDK11B, CDK4, CDKN2AIP, CEACAM1, CEACAM3, CEACAM6, CENPT, CEP250, CEP68, CEP85L, CERS5, CERS6, CETN1, CFB, CFL1, CFLAR, CGRRF1, CHD4, CHFR, CHI3L1, CHIT1, CHL1, CHMP1A, CHMP6, CHRAC1, CIRBP, CIRSR, CISD2, CKLF, CKS1B, CLCN6, CLCN7, CLDN2, CLDN5, CLEC12A, CLEC12B, CLEC1A, CLEC3B, CLEC4A, CLEC4D, CLEC4E, CLEC7A, CLIC3, CLIP4, CLN3, CLPP, CNST, CNTROB, COG1, COG4, COG7, COL12A1, COL16A1, COL4A1, COL9A2, CPA5, CPAMD8, CPLX2, CPSF7, CR1, CREB3L2, CREBZF, CRELD2, CRIP1, CRISP3, CRY2, CRYAB, CSF2RB, CSF3R, CSNK1D, CSPG4, CSRNP1, CST7, CSTA, CSTB, CTCF, CTDP1, CTDSP2, CTDSPL2, CTF1, CTPS1, CTR9, CTSC, CTSE, CTSS, CUL9, CWC22, CWF19L2, CXCL10, CXCL16, CXCL17, CYB5D1, CYBB, CYP19A1, CYP1A1, CYP3A5, CYP4F3, CYP51A1, CYP7B1, CYSTM1, CYTIP, DAAM1, DAAM2, DAB2IP, DACT1, DAPP1, DAZAP2, DBNDD1, DCAF13, DCAF15, DCAF5, DCHS1, DCPS, DCUN1D2, DCUN1D3, DDB1, DDB2, DDHD2, DDX23, DDX47, DDX5, DDX55, DDX56, DDX60, DEAF1, DENND2A, DENND3, DENND4C, DENND6A, DEXI, DGKE, DGUOK, DHDDS, DHRS9, DHX29, DHX32, DHX9, DIDO1, DISP1, DKK3, DLG4, DLL1, DMBT1, DNAAF1, DNAAF3, DNAJB4, DNAJC11, DNAJC17, DNAJC18, DNAJC7, DNMT1, DOCK1, DOCK6, DOCK9, DOK2, DOK3, DOK4, DPH1, DPP7, DSTYK, DTX2, DTX3, DTX4, DUSP1, DUSP10, DUSP7, DVL1, DYNLRB1, DYNLT1, DYRK2, DYRK3, E4F1, ECSIT, EDC3, EDC4, EDNRA, EED, EEF2, EFHC1, EGR1, EGR2, EHD4, EHMT1, EIF1B, EIF2AK2, EIF2AK4, EIF2B4, EIF2B5, EIF3A, EIF3B, EIF3D, EIF3G, EIF4E2, EIF4G1, ELAC2, ELK3, ELP2, EMB, EMC9, EMP1, EMP2, ENC1, ENDOD1, ENG, ENGASE, ENKD1, ENTPD6, EP400, EPAS1, EPC1, EPHA4, EPHB4, EPSTI1, ESF1, EVI2B, EVI5, EXOC2, EXOSC7, EXOSC8, EZR, F2RL3, F5, F8A1, FAHD2A, FAM131A, FAM135A, FAM13A, FAM13B, FAM168B, FAM174B, FAM199X, FAM20B, FAM20C, FAM219B, FAM32A, FAM53B, FAM8A1, FAR2, FARSA, FASTK, FASTKD2, FASTKD4, FBXO31, FBXW5, FCER1G, FCGR1A, FCGR2A, FCGR2C, FCGR3A, FCGR3B, FCN1, FCRLA, FEM1C, FES, FFAR2, FGF1, FGFR1, FGL2, FGR, FHIP1B, FHIP2B, FHL3, FIBP, FKBP1A, FLAD1, FLNC, FLOT1, FLYWCH1, FLYWCH2, FOS, FOXJ2, FOXK2, FPR1, FPR2, FRA10AC1, FREM2, FTH1, FUT1, FZD4, G6PD, GABARAP, GADD45A, GADD45B, GADD45G, GAK, GALNT15, GALNT18, GALT, GAPT, GAPVD1, GAS6, GATA2, GBA2, GBP5, GCA, GCFC2, GCH1, GCHFR, GCNT3, GDE1, GDPD5, GET4, GFER, GGA1, GGA3, GIMAP4, GIMAP6, GIMAP7, GINS4, GJC1, GK, GKN2, GLDN, GLRX, GLT8D1, GMDS, GMFG, GMPPA, GMPR, GNA12, GNB5, GNG11, GNG2, GNL3, GOLGA3, GOLGA8A, GPATCH2, GPATCH3, GPD1L, GPM6B, GPN2, GPN3, GPR141, GPR146, GPR65, GPRC5B, GPSM3, GPX2, GRAP, GRPEL2, GSK3A, GSS, GTF2B, GTPBP2, GUCD1, GUK1, HABP4, HACL2, HAMP, HARS2, HBA1, HBA2, HBP1, HCAR1, HCAR2, HCFC1R1, HCK, HCLS1, HCST, HDAC3, HECTD1, HECTD4, HELZ2, HERC2, HERC6, HESX1, HEXA, HIF3A, HINFP, HIRA, HIRIP3, HLA-A, HLA-B, HLA-C, HLA-DRB5, HLA-F, HMGCL, HMGN3, HMGXB3, HMOX1, HOOK2, HP, HPGDS, HPS4, HS1BP3, HS3ST3A1, HSDL1, HSH2D, HSPA12B, HSPA2, HSPA8, HSPB6, HTATSF1, ICAM2, ICAM4, ID2, ID3, IDH2, IER2, IFFO1, IFI30, IFI44, IFI44L, IFIH1, IFIT2, IFIT3, IFITM1, IFNA6, IFT43, IGSF6, IKBKG, IL15, IL17C, IL18RAP, IL1A, IL1RN, IL27, IL27RA, IL2RG, ILK, ILKAP, IMP4, ING2, ING5, INMT, INPP5A, INPP5B, INPP5K, INTS1, IPPK, IQGAP1, IRAK3, IRF2, IRF7, IRF9, ISG15, ISG20L2, ISY1, ISYNA1, ITGA10, ITGB3, ITM2A, ITPA, ITPKB, ITPR1, ITPRIP, ITSN1, JAG1, JAK3, JAM3, JUN, JUNB, JUND, KANK2, KANK3, KAT5, KATNB1, KAZN, KCNAB2, KCNE1, KCNH7, KCNJ2, KCNJ8, KCNK3, KCNK5, KCTD10, KCTD11, KCTD15, KCTD2, KCTD20, KCTD3, KDM1A, KDM4C, KHDRBS3, KIAA0513, KIAA0930, KIAA1671, KIF3B, KLHDC3, KLHDC4, KLHL24, KLHL3, KLHL33, KLHL42, KRI1, LAGE3, LAMA2, LAS1L, LAT, LBH, LCN10, LCN2, LCN6, LCP1, LCP2, LDB1, LDLRAD4, LDLRAP1, LENG1, LETM1, LILRB3, LIN37, LITAF, LMAN2L, LMBR1L, LMNA, LMNB1, LMO2, LONP1, LPAR6, LPCAT4, LRFN1, LRIG1, LRR1, LRRC1, LRRC32, LRRC47, LRRC57, LRRK2, LRSAM1, LSM4, LSM7, LST1, LTBP3, LTF, LUC7L3, LUZP1, LY6E, LY6G5C, LY86, LY96, LYN, LYRM1, LZTR1, MADD, MAF1, MAFG, MAFK, MAML1, MAP2K6, MAP2K7, MAP3K13, MAP3K6, MAP4, MAP4K5, MAPKAPK5, MAPKBP1, MARCKS, MAST2, MAST3, MAT2A, MATCAP1, MBD2, MBIP, MBTD1, MCAM, MCCC2, MCF2L, MCM7, MCTP2, MDC1, ME3, MECP2, MEDAG, MEIS1, METTL14, METTL22, METTL23, METTL3, MFAP1, MFGE8, MFHAS1, MFNG, MFSD11, MGAM, MGLL, MGRN1, MICAL1, MICAL3, MICALL2, MIER1, MIF4GD, MILR1, MLH1, MLH3, MLLT10, MLXIP, MMAB, MMP1, MMP24, MMP25, MMP8, MNAT1, MNDA, MOAP1, MOB3C, MON2, MORC2, MPHOSPH10, MPHOSPH8, MPLKIP, MPRIP, MPST, MPV17, MROH8, MRPL11, MRPL37, MRPL4, MRPL55, MRS2, MS4A7, MSANTD4, MSC, MSMO1, MTCH1, MTHFR, MTIF3, MTX1, MUL1, MX1, MXD1, MXI1, MYC, MYCBP2, MYCT1, MYO1D, MYO1G, MYO9B, MYOM2, MYZAP, MZT2B, NAA35, NAB2, NADSYN1, NAMPT, NAP1L4, NAPA, NASP, NAT9, NBN, NCALD, NCAPH2, NCF4, NCKIPSD, NCSTN, NDNF, NDRG1, NDRG2, NDST1, NDUFA11, NDUFAF5, NDUFS2, NDUFS6, NEBL, NEIL2, NELFA, NELFB, NELFE, NES, NF2, NFATC2, NFATC3, NFATC4, NFKBID, NFKBIL1, NFRKB, NFX1, NIPAL3, NLE1, NLRP1, NME1, NME3, NMI, NMRAL1, NOAZFP, NOD1, NOL8, NOP10, NOP16, NOTCH2, NPR2, NPRL2, NR1D2, NR2C2, NR4A1, NT5DC2, NTNG2, NUDCD3, NUMA1, NUP188, NUPR1, OAF, OAS1, OAS2, OAS3, OASL, OAZ2, OLIG1, OLR1, ORAI1, ORAI2, ORC2, OSBPL10, OSBPL5, OSGEP, OTUD3, OTUD7B, OTX1, OXCT1, OXR1, P2RY13, P2RY14, PACSIN3, PADI2, PAGR1, PAIP1, PAK1, PALD1, PALM, PAMR1, PANK4, PARP2, PARP3, PARP9, PATL1, PAWR, PCBP4, PCDH12, PCGF3, PCGF5, PCID2, PDCD11, PDE2A, PDE4B, PDE4DIP, PDE8B, PDE9A, PDGFRL, PDK4, PDLIM2, PDRG1, PDXK, PELI1, PER1, PER3, PEX26, PEX5, PFKL, PFN1, PGF, PGLYRP1, PHC2, PHF11, PHF13, PHLDA3, PHLDB1, PHLPP1, PHLPP2, PHRF1, PI4K2B, PIAS2, PIAS3, PIEZO1, PIGR, PIH1D1, PIK3AP1, PIK3IP1, PIK3R4, PIM2, PIN4, PISD, PITPNB, PJA1, PKIA, PKLR, PKN1, PLA2G15, PLAC8, PLAGL1, PLBD1, PLCD1, PLCE1, PLCG1, PLEK, PLEKHG3, PLEKHJ1, PLEKHM1, PLEKHM2, PLEKHO1, PLK2, PLLP, PLP2, PLXNA2, PLXNB1, PML, PMM2, PNPT1, PODXL, POFUT2, POLE, POLR1E, POLR2G, POLR2K, POLR3C, POM121C, POMT2, POPDC3, POU2AF1, POU6F1, PPARA, PPFIBP2, PPIG, PPM1F, PPM1M, PPP1R13B, PPP1R14B, PPP1R16B, PPP1R3C, PPP2R5B, PPP2R5D, PPP3R1, PPP6R2, PPTC7, PRDM15, PRG2, PRICKLE2, PRKAB1, PRKAG2, PRKCZ, PRKX, PRMT1, PRPF39, PRR14L, PRR3, PRRG1, PRSS16, PSEN1, PSENEN, PSMA4, PSMB1, PSMC1, PSMC3, PSMD2, PSMD4, PSME3, PSTPIP2, PTBP2, PTCD3, PTDSS2, PTGIS, PTK2B, PTK7, PTPN13, PTRH1, PUF60, PUS1, PWP2, PWWP2A, PXDN, PXN, PYCR2, PYGO2, QSOX1, R3HCC1, R3HDM4, RAB11B, RAB11FIP3, RAB15, RAB34, RAB4A, RAB8A, RAB8B, RABGAP1L, RABGGTA, RABL6, RAC2, RAI2, RALBP1, RALGDS, RANBP10, RANBP3, RAPGEF1, RAPGEF3, RASA3, RASD2, RASIP1, RASL11A, RASL12, RASSF1, RBFA, RBM10, RBM19, RBM33, RBM5, RBM6, RBP4, RCAN1, RCC2, RCN2, RCOR1, RECK, RENBP, REPS2, REST, REV3L, RFC1, RFT1, RFX1, RFXANK, RGS12, RGS18, RGS4, RHBDD2, RHBDF1, RHOC, RHOH, RIC8B, RIGI, RIOK2, RMDN1, RMND5B, RNASE2, RNASE3, RND1, RND3, RNF113A, RNF123, RNF144A, RNF167, RNF168, RNF185, RNF19B, RNF216, RNF31, RNF40, RNMT, ROBO3, ROBO4, RP2, RPAP2, RPH3A, RPIA, RPL13, RPL18, RPL3, RPL36AL, RPL7L1, RPL8, RPLP0, RPRD1A, RPS19BP1, RPS28, RPS3A, RPS5, RPS6KA2, RPS6KB2, RRAD, RRP7A, RSAD1, RSAD2, RSF1, RTKN2, RTN3, RTP4, RUFY3, RXRB, S100A11, S100A13, S100A8, S100A9, S100PBP, S1PR2, SAFB, SAMD9L, SAMSN1, SBNO1, SCAMP4, SCP2D1, SDHAF1, SEC23IP, SEC31B, SELENBP1, SELL, SEMA3B, SEMA3F, SEMA6B, SEMA6D, SENP3, SEPHS1, SERGEF, SERPINA1, SERPINB6, SERPINB9, SERTAD1, SERTAD3, SESN2, SEZ6L2, SF3A2, SF3B4, SF3B5, SFN, SFRP4, SFT2D1, SFTPA1, SFTPA2, SFTPC, SGCA, SGK1, SGMS1, SGSH, SGSM2, SGSM3, SGTA, SH3BGRL3, SH3BP5, SH3PXD2B, SH3RF1, SH3TC1, SIAH2, SIDT2, SIN3B, SIRAL1, SIRAL2, SIRPB1, SIRT1, SIVA1, SKIC2, SLAMF7, SLC15A3, SLC22A23, SLC25A23, SLC25A29, SLC25A36, SLC25A4, SLC25A44, SLC26A6, SLC26A8, SLC30A4, SLC35A3, SLC35B2, SLC35F2, SLC35G2, SLC38A5, SLC39A3, SLC39A8, SLC41A3, SLC43A1, SLC4A1AP, SLC5A7, SLC6A4, SLC6A8, SLC9A1, SLC9A8, SLC9B2, SLK, SLPI, SLX9, SMAD1, SMAD7, SMAP2, SMARCB1, SMC3, SMG5, SMG6, SMIM3, SMPD4, SMTN, SNAI1, SNAPC2, SNED1, SNRNP35, SNX11, SNX21, SNX25, SOCS7, SON, SOS1, SOWAHC, SP110, SP140, SPAG6, SPARCL1, SPATA16, SPECC1, SPG7, SPHK1, SPI1, SPRED1, SPRYD3, SPRYD7, SPSB3, SPTLC2, SRBD1, SRCAP, SRGN, SRL, SRSF10, SSBP4, SSH1, SSH2, SSNA1, ST3GAL3, ST6GAL2, ST6GALNAC2, ST6GALNAC4, STAP1, STAP2, STARD10, STARD3, STARD5, STAT1, STAT4, STC1, STK16, STK24, STK40, STON2, STRIP1, STRN4, STUB1, STX11, STXBP6, SULT1A1, SULT1B1, SUPT6H, SURF1, SURF6, SVIP, SYAP1, SYN1, SYNE1, SYT11, TAF1, TANC1, TAOK3, TBC1D16, TBC1D17, TBC1D2, TBC1D2B, TBC1D9, TBCD, TBCEL, TBP, TBX2, TBX4, TCERG1, TCF21, TCF25, TCF7L1, TDRD7, TEAD3, TECPR1, TEF, TET2, TEX264, TFEC, TFIP11, TGFBR1, TGFBR2, THAP7, THBS3, THEM4, THOC6, THRB, TIMM10B, TIMM23, TIMM44, TIMP3, TJAP1, TLE4, TLR1, TLR7, TMBIM1, TMEM125, TMEM141, TMEM154, TMEM160, TMEM176B, TMEM208, TMEM243, TMEM255B, TMEM39B, TMEM50A, TMEM51, TMEM71, TMEM88, TMOD1, TMPRSS2, TNF, TNFAIP6, TNFRSF14, TNFRSF25, TNFSF10, TNFSF13B, TNFSF14, TNFSF8, TNIK, TNIP2, TNIP3, TNNC1, TNS1, TNXB, TOE1, TOM1L2, TOMM34, TOP2A, TOP3A, TOR1B, TPCN1, TPD52L2, TPM4, TPP1, TPSAB1, TPSB2, TPST1, TRABD, TRAF2, TRAF5, TRAK1, TRAK2, TREM1, TREML4, TRIM11, TRIM21, TRIM22, TRIM38, TRIM5, TRIP10, TRIP11, TRIT1, TRMT11, TRMT44, TRMT61A, TRMU, TRNAU1AP, TRPA1, TRPC6, TRRAP, TRUB2, TSC1, TSEN54, TSFM, TSPAN18, TSR1, TSSC4, TTC14, TTC33, TTC7A, TTF1, TTL, TUBA1A, TUBA1C, TUBA4A, TUBGCP2, TUBGCP3, TUBGCP6, TWF2, TXNDC11, TYROBP, TYW2, UBC, UBE2G2, UBE2J2, UBE2L6, UBE2O, UBIAD1, UBL4A, UBXN1, UCK1, UCP2, UGGT2, ULK3, UNC13B, UNC45A, UNC5B, UPK3B, UQCRC1, URB1, URGCP, UROD, USB1, USP15, USP19, USP20, USP30, USP31, USP36, USP40, USP48, USP9Y, UTP6, VAPB, VASP, VHL, VKORC1L1, VOPP1, VPS11, VPS13D, VPS16, VPS18, VPS39, VPS54, VPS8, VSIG10, VSIG10L, VSIG2, VSTM4, VWA7, VWF, WAS, WDR13, WDR37, WDR5, WDR74, WDR75, WDR91, WHR1, WIPF1, WIPI1, WNT7B, WRAP73, XAB2, XAF1, XPC, XRCC6, XRN1, XYLT1, YIPF1, YJU2B, YPEL3, YWHAE, YWHAZ, ZBP1, ZBTB10, ZBTB24, ZBTB34, ZBTB44, ZBTB46, ZBTB47, ZBTB5, ZC3H11A, ZC3H6, ZC3H7A, ZC3HAV1, ZC3HC1, ZCCHC14, ZCCHC24, ZCCHC7, ZCCHC9, ZDHHC14, ZDHHC19, ZDHHC7, ZFAND2B, ZFTRAF1, ZFYVE19, ZFYVE27, ZGPAT, ZHX3, ZKSCAN5, ZMYM2, ZMYM6, ZMYND19, ZMYND8, ZNF160, ZNF25, ZNF263, ZNF282, ZNF318, ZNF337, ZNF394, ZNF395, ZNF407, ZNF419, ZNF440, ZNF451, ZNF513, ZNF583, ZNF593, ZNF622, ZNF687, ZNF700, ZNF76, ZRSR2, ZSCAN18, ZSCAN29, ZSWIM7, ZSWIM8, ZZEF1
